Paper: PMC13755602 (part 2 of 3)
Gene lists read by software from the paper's tables and supplementary files (Rummagene). Names were converted to human gene symbols, whatever the organism studied; row order is not kept.

Column: mmc5.xlsx-DEGs_FAP_niche-Table_S4_DEGs_of_six_niche_types_and_proportion_of_niches_across_all_samples
Genes (619): NRBP2 MYADM C1S OAS2 HDAC7 ARHGAP1 PDGFD KLF2 FBLN1 TNNT1 ACTG1 LIMD2 RIN3 SERPINH1 TMSB4X ADAMTSL1 ZNF593 SAMHD1 LAMA2 AMOTL2 ZFP36L2 RRBP1 MMP19 CRISPLD2 ANGPTL4 CAVIN3 UTRN PPP1R18 THBS4 TPP1 ASAP2 VASP DCN CD163 COL6A3 CNP CSRP1 PIEZO1 CERCAM CALHM2 TRDN THBS1 ACVRL1 CFH HIC1 AKAP12 MEIS3 PPM1F ITM2C KDSR LUM PLXDC2 CDK2AP1 DSE PHLDB1 EMP3 LAPTM5 METRNL CKAP4 TUBB6 MAPK7 SLC41A1 VGLL3 CCND3 PYGB CORO7 EPB41L2 PDPN TFPI FAM107B FITM1 TRIM22 PCOLCE EBF2 HADHB PPL GNB1 CTSB IP6K3 BMP2K PNMA1 SH3BGRL3 C11orf24 PRELP HBB TMEM52 OBSCN NDRG1 TTN TOMM22 SEPTIN11 PIGO SYNM TACC1 HBA2 EEF1A2 COL6A1 ACKR3 KLHL40 MYO1G LASP1 COL16A1 TIMP2 GSN HSPB6 EMILIN1 CD151 CFL1 COL6A2 ABI3BP TRIM47 COL4A2 COL5A1 BICC1 EPSTI1 PODN EEIG2 FXYD5 MB LCP2 NDUFA6 APP NAV1 SULF2 NCAM1 TRIP6 APOE MYBPH ADH1B THBS3 RAB5C LIMA1 INF2 CCND1 SYNE3 DAB2 MAP1A TYMP SESTD1 SH3BP2 IRF7 LFNG B4GALT1 VAT1 ITM2B ELN MS4A6A CORO1A NEGR1 PLXDC1 GAS1 PTMS PERM1 COL3A1 CLIC4 PLXNB2 CPQ CBX6 ANKRD13D MAPK12 DAPK2 MYD88 HSPG2 CA3 LGALS3BP ANXA5 SCAMP2 SFRP4 OSMR SOCS3 TRAM1 ASB16 SAT1 EPB41L3 SRPX2 PLIN5 CILP CREB3L1 IGFBP6 CALR TGFBR2 TNNI1 ITIH5 ARHGEF10 GPC3 GTF2H1 SLC2A1 LTBP3 NID1 A4GALT PMP22 SRPX VCAN FGL2 APMAP MAP3K12 AFAP1 PDGFRB ECM2 MGST1 COQ8A ARHGEF1 GNG2 LSP1 GNPAT LOXL1 ADAR COL5A2 CMTM3 PDIA5 PITX1 CLU CLPTM1L MFSD1 CCND2 VWA1 BEX3 ARAP1 APOD ADD3 SMCO1 PTN CTSC SPEG NHERF1 ARPC5 TNC NPC2 ISLR TCAP PDGFRA DPYSL2 OLFML1 SH3GL1 ADGRE5 PLTP LAMP1 UBE2D1 PTTG1IP COLGALT1 HHATL HSD3B7 MYL3 FBXO40 LAMA4 TAGLN2 RCN3 PLOD3 PPIC MFAP4 VIT LAMB1 IDI2 PPP1R9B LHFPL2 IER5L FBLN5 LBH CBLB MKNK2 CRIP1 MGAT4B CMYA5 TRIOBP MRC2 EPHB3 SULF1 PARVA FHIP1A TAX1BP3 PGRMC1 GBA1 FASN CAVIN1 FKBP9 RUNX1 PLA2G2A OLFML2B CHPF2 LIN7B PKD2 CRABP2 TGFBI RGL1 WASF2 PRKAB1 SIGLEC1 CAMK1 HTRA1 AGRN ATP2A2 EDEM2 CTSZ COL18A1 AEBP1 TRIO CLDN11 GPR137B RNF213 BOC CNN3 TMEM38A EBF1 ARPC1B LRP10 TRIM63 MATN2 PDGFRL RAB34 ECM1 ROCK1 SMOC2 SPTBN1 ARHGEF25 CD44 PLPP3 NDUFA5 EMILIN2 LGMN RGS9BP LOXL2 COL1A2 CDC42SE1 NRP1 TCIRG1 MDFIC STRIT1 FBN1 ATP8B2 CD14 MMP14 PCSK6 PXDN FBLN2 EFEMP1 NGFR NTRK2 IFITM3 TBC1D16 SLC36A2 CD9 PLEKHG2 ADSS1 ANPEP TMED3 LHFPL6 OLFML3 PCDH18 WIPF1 MAFB TUBA4A RASSF2 GRN CD37 SERP1 ZEB2 IGFBP4 SCARA3 RRAS CYBRD1 SYDE1 OAF ST3GAL4 TSKU CEP164 TMEM176B CCN2 KBTBD13 CD99 LRP1 TNFAIP2 CD68 MYOM2 BST2 SCARA5 MYOF CKM TIMP3 CALD1 ARRB1 MPP1 C1QC CDC42EP2 CSF1 APOL2 PPIB DDR2 COLEC12 TTYH3 TNFRSF1A MARVELD1 UBTD2 GALNT10 ITGA5 OLFML2A CLSTN3 USP3 OAS3 VDAC3 FTL MYL9 DDAH2 PLA2R1 THY1 TRAM2 CCN1 COX7A1 ADCY2 FSTL1 MFAP5 EFHD2 COL12A1 TFE3 HPCAL1 CCN5 ABCA8 ARHGAP27 TIMP1 SDC3 CTSK CDC42BPB KCNJ11 COL4A1 CST3 MARCKS MYOM1 SIPA1 CNN2 TNFRSF25 SPI1 P3H3 COX6A2 CCDC80 S100A10 FCER1G BACE2 IFI6 TMSB10 LAMC1 S100A16 LTBP2 PDLIM4 ACTB PLEKHG4 NUMBL OSR2 RAB8A NEB CPM DPT ITPR3 THBS2 ASPN DBN1 IDUA BMP1 HEXB ADAM33 LPAR1 FCGR3A ADGRA2 GPAT3 PRDX4 NCLN ACAP2 UCP3 C3 MYL2 ADAMTS2 PLSCR4 GNAQ ELOVL1 ANTXR1 CD81 ADCY3 CFAP61 SVEP1 SERPING1 PDIA3 MFAP2 DSTN SCRN1 DKK3 CYP1B1 LY6E PGAM2 SDC2 CDC25B RAB3IL1 ARHGAP4 ADAM9 BNIP3L ANXA2 PPP1R27 TSPAN14 ZNF862 COL14A1 GPT2 CD248 SPOCK1 PLCD4 MXRA8 LOX TXNDC5 STAT6 ANGPTL2 UGDH FAM20A GAMT RAB11FIP5 MYH7B PRG4 TMEM176A PTGFRN NFATC4 PRSS23 FN1 ZFP36L1 PLEKHO2 VIM GPNMB RUNX1T1 NNMT KLHL38 RAB23 FKBP10 HMOX1 CDH11 NBL1 KCTD12 KDELR2 CFD TGFBR3 CNPY3 SPON2 NID2 NDUFA13 IFI27 PDCD4 TAGLN PLAC9 SNX33 PTGIS PID1 PAPLN RORC GLI3 TNNC1 CTHRC1 TRIB2 BGN STAB1 MGP LTBP4 S100A4 TNXB APLP2 MYO9B EMP1 MAP1B LGALS9 ABL1 HEXA DCUN1D3 PRKCD TSPAN4 PCOLCE2 DENND2A GXYLT2 IFI35 COL1A1 TTLL3 EGFR AXL CLEC3B CD276 NDUFAF1 CLCN4 XG CFB TMOD2 WIPF3 ADM PI16 SOD3 NT5E NOTCH2 MYLK2 CHRDL1 PLPP7 NIBAN2 GAS7 KANK2 ALPK2 MAN1C1 MMP2 SH3PXD2B SPARC DNM1 MAN1A1 IGFBP7 ANXA1 C1R PTPRS ACTC1 GFPT2 DUSP26 S100A6 VASN EHD2 SBK1 CELF2 SLC25A4 MXRA5 CHD3 SLC44A1 ARHGDIA COL15A1 CBX4

Column: mmc6.xlsx-DEGs_Stressed_MN_niche_MDA5-Table_S5_Analysis_of_DEGs_and_GO_terms_among_subtypes_and_serotypes_for_each_niche
Genes (729): TDP2 XBP1 SPTLC1 LDAF1 PPARGC1A NIFK ATP6V1C1 CSF3 RRP12 PARP10 CLEC7A RASL10B NREP SMCO1 ESCO1 ITGB1BP2 GOLGA1 CCNC DCAF13 NUFIP1 PTEN SOCS1 UCHL3 RGS9BP RPGR DUSP26 ALG2 PRXL2C MAP3K8 KLHDC3 FAM76B SLC38A4 CXCL11 S100A9 ZNF423 GLRX SH3PXD2A MOCOS HEATR1 NUP88 PLA1A DDX52 ZNF770 PHC2 PHF11 CHUK ACTN3 IFIT1 QTRT2 MKNK2 SEC23B ACTR6 CMBL ZCCHC2 H2AC6 CCDC47 EIF4EBP1 DDX60L ABHD14A NOP58 SLC30A2 LPL ITGA10 DDIT3 MAMSTR FNDC5 CMPK2 HERC5 YAF2 EPSTI1 PSMG1 GBP1 COL28A1 CALR CHI3L1 AKIRIN1 TSC22D3 LDLRAD4 HMOX1 AARS1 TOR3A ZBP1 MS4A4A MYH2 UTP15 GALNT15 OPTN CPEB4 PRMT3 ALDH6A1 CHST1 AFTPH FUCA2 PRKCD SP100 PTRH2 PLSCR1 ELF1 KBTBD2 GCA PCCB MTHFD2 PACRG UBQLN1 S100A8 PSMA4 MAFF TRIM69 TMX1 AQP3 LTBP4 MFAP4 TNNI3 OSBPL8 ZSCAN18 ODC1 OAS1 HAT1 BACH1 SLC30A1 SLC22A5 ATG5 NFKBIA CES4A GNPDA2 ACTL6A GBP4 TOR1A S100A1 CHRNG LMO1 INTS7 B3GALT9 EIF4A1 ATR MT1X SELENBP1 MYLK3 LZTS3 SRXN1 ALG5 C5AR1 ZMPSTE24 DDX20 ZPR1 HTATIP2 MX2 ALKBH7 NPC1 ARHGAP28 PSMD7 PSME1 MX1 SMAP2 COQ10B CYLD ADAR PCYOX1 SUZ12 ALDH2 SERPINE1 GRAMD2B BZW1 ORC3 MYC PAIP2B NMI PDIA3 KICS2 ACSL4 SLC2A4RG UGDH SSR1 ACTA1 SLC1A4 DHRS7B PPP4R3B MSTO1 WDR12 ZBTB21 TCN2 HSD3B7 NUPR1 RABGGTB TMED2 CAAP1 TMEM63C PHOSPHO2 B3GALT1 RSAD2 SHANK3 BCAT2 ADAMTSL4 LZTFL1 PLEKHH3 HSPA5 MYH7 RIOX2 SHLD1 SHMT2 ZC2HC1C ASPH RCHY1 DNAJC1 LRIF1 PMM2 LRRC59 IL17D DHCR24 ARV1 SELENOS STC2 MAT2A RNF187 GNLY SF3B6 CHMP5 SERPINB1 SESN2 PAK1IP1 TMEM87A FBP2 IER5 WARS1 SF3A3 BBS10 DHX58 AREG CEBPD CAST RCSD1 SBK3 CBFB BAIAP2 NGDN TSNAX CD274 JUNB GMPPA NAPRT GADD45A OAS3 SEL1L BYSL LIN54 CXCL14 LYSMD3 TAMALIN IRF1 ERGIC2 PFKFB2 CDKN1C DTX3L PPIB MS4A6A TDRD7 ZFP36 PSMD10 FHOD3 GDF15 TBC1D15 IDH2 SLC25A33 DBNDD1 CARNS1 ZNF766 BLOC1S2 MAK16 TMEM14C COL15A1 PUS3 SPOP ATF6 BTF3L4 SLC26A2 C1QC RFFL MSANTD4 CALU MYH1 ORMDL2 SMIM29 GOLPH3L CD163 PSMA3 PSIP1 EXOSC8 IRF9 DPT NUP54 MYLK4 CD164 CCL5 HERC6 TRIM22 ADAT2 PLEKHA4 COMMD2 LTV1 RTP4 APOBR INTS12 TANGO2 IRF7 EDEM2 DPF3 TTN FOS SMIM8 RNF213 GOLGA5 HSPG2 SLN DHX57 NEDD9 ECH1 BLZF1 FPR3 AEN SLC38A2 TSC22D1 LDHD THG1L RNPC3 SRP19 RIGI CTTN TYW5 APBB1IP USP18 CD68 CHMP1B CD55 TST DBP MAP3K14 CYP51A1 POMT2 GNL3 FCGR3A GBP2 B4GALT5 PSME2 GPT PMS2 RND3 DAAM2 ATP1A1 TBPL1 SEC22B TMX2 POP4 TRIM63 ZUP1 CEBPZ TMEM9B NQO2 MT1E TWNK LAPTM5 CKB PRPF40A ZNF146 SLCO4A1 ACTR2 GPT2 DDIT4 RPP40 PLA2G2A PRELID3B SLC7A1 MYLK2 PLTP ATP6V0A2 MUSTN1 RFLNB TAF1D DIO2 PSMB8 LMAN1 CCDC186 OGFOD1 FYTTD1 VSIG4 IFIT2 SPP1 RAP1A TTC13 ZNF622 TMEM209 DDX55 HM13 E2F6 DCUN1D1 SYNJ2 CEP97 YARS1 THEMIS2 OSTM1 SLC15A3 FAM91A1 IFI44L PDLIM2 IGFBP5 PXMP2 CEBPG AIG1 CMTR1 MASP1 RHOB NOC3L ETV6 UFD1 DNAJC3 TRIM7 TOGARAM2 ALKBH2 RBM48 SAMD9 CALML6 SP140L C1QA GAMT ACTC1 GIMAP5 PVALB OASL NT5DC3 EGR1 MROH7 RFLNA ADI1 PGAM2 RETREG1 ATAD1 SLA TRIM5 BDH1 KY FEM1B TBC1D1 PNO1 DHX36 H4C3 NIP7 MYOZ3 PTGDS SLC3A2 KLHL33 BNIP1 TNFSF10 SLC38A1 DNAJC25 NLRC5 BATF2 TRIM25 SQOR PARP9 GADD45G DCAF17 KCNAB2 CSF1 NOS1 USP31 FAM174C MAP2K6 PDCD11 OSMR CCDC71L FGF6 ZC3HAV1 CCPG1 TRIM21 FAM3C TIMP3 RPN1 NUDCD1 ARL8B AGTRAP NT5C1A SPG21 DDX60 SDF2L1 GOLT1B UPP1 GBE1 XAF1 PLEK RASD1 BRMS1 PARP12 SOD2 COX10 GTPBP1 C11orf52 RNF13 CTBS TPPP PUM3 MUSK TMEM70 TRIB3 ZNFX1 NME4 RBM8A RYR3 EEF1AKMT4 LRRC8B AAGAB ZNF350 EMG1 MGST3 AK6 IFNGR1 CASQ1 PPP2R3C POLR1A FKBP5 MIS12 RIOK2 THBS1 NOP16 WDR36 B2M TAP1 ATXN7L1 IP6K3 LRRC20 ZC3H12C SLPI RNF144B VSIG10 SERPINA5 ASB5 TNFAIP3 ANXA2 IFT57 ALG6 IFIT5 SEC24A CANX BCL2 COPS8 ALG14 SLC11A1 RECQL UCK2 STAT1 ZNF70 TENT5A DNAJB9 LPAR6 TBCC ACP2 CTPS1 EIF2S1 FICD BRIX1 TMEM214 CYP1B1 KPNA1 DNAJB4 CPM RPF2 NPTX2 IFI6 WDR43 SMPD2 SLC16A6 MYL1 APOL2 C1QB CHAC1 SLC24A3 CXCL10 ETV5 ALDH4A1 MIOS CFLAR MYO19 NCOA7 ATP2B2 CMSS1 HCFC1R1 MGST1 HES4 ZC3H15 DNALI1 FOXO1 EPRS1 HSPBAP1 PCK2 PYGM TSPYL2 RELB OBI1 CTSL LBP EMC7 MMP19 DNAJB11 RETSAT NME1 PRSS56 CCDC14 CHGB ATP1B1 PDK4 HELZ2 SEC61A1 SLC2A1 CLEC2B C1orf162 CA3 TYROBP SLITRK4 LY6E MS4A7 MYH11 EFNB2 SLU7 NT5C3A EDEM1 WIPI1 TAP2 PEBP4 TMEM39A PCSK6 SCPEP1 CCDC59 TRAPPC13 NOSTRIN APOL6 H1-0 IFI35 DUSP1 AAMDC AKR1C3 CFB ANGPTL1 OXCT1 MYOM2 MED8 DDX21 TRMT5 ADAMTSL2 RBM3 HSP90B1 TBC1D23 UBE2L6 OAS2 DPH3 C1orf198 CCNK DDN SAR1A GOLGB1 HYAL4 SACK1G PLCD4 GNL2 SAV1 ISG15 ISG20 TRMT6 IRS1 ZCCHC8 ZRANB1 EIF2AK2 GTPBP2 BCAP29 AVL9 GPATCH4 CGRRF1 NSUN6 PSMB9 TNFRSF12A NFIL3 ARHGAP42 MT2A MPV17L MYL6B STC1 THAP5 MTFP1 ZNF438 TSTD1 AQP7 PLOD2 MANF CDKN1A XPOT SCN2B ITGA7 PPDPF EIF2A SEC61B SAT1 SLC25A34 UHMK1 EHBP1 DHRS7C ZNF507 PARP14 EIF2AK3 METTL1 UTP11 NAMPT P4HA1 MCFD2 SLC25A28 ANKRD26 TRMT10C ITPKC SELENOF HIBADH IFITM3 PPT1 SP110 GGPS1 CDC37L1 PPM1L VDR SERPINA3 IFITM1 ZNF385B ADM TMEM52 UBC

Column: mmc6.xlsx-DEGs_Type1_MN_niche_MDA5-Table_S5_Analysis_of_DEGs_and_GO_terms_among_subtypes_and_serotypes_for_each_niche
Genes (329): FLCN TRIM63 AAMDC TRIM25 PARP14 TMEM140 CMSS1 KLF6 MT1M SLC3A2 SPATS2L PPDPFL EEF1AKMT4 EIF2AK2 MAFF RRP12 CRISPLD2 FYB2 MFGE8 SP100 OLFML2A CDKN1A FGR SP110 GDNF SLC15A3 MAMSTR TBC1D1 GTPBP2 KY UBE2L6 S100A9 SH3RF3 FOSL2 BZW1 FBXO10 SERPINA3 KLF5 SLCO4A1 APOLD1 SYNJ2 PPM1L NANOS1 IGFBP3 KLHL25 DDX60 SLC19A2 SOCS1 MOCOS S1PR3 PMP22 BAIAP2 UBC PARD6B CARNS1 XIRP1 RASD1 OAS2 CSRNP1 HSPA5 PARP12 MSANTD4 ISG20 NRG2 NR4A3 LRRN1 IL6R POR CIMAP1B NREP NEK4 TTLL4 IRX6 CXCL11 SLC7A6 ECHDC3 PER3 HMOX1 LY6E HAPLN3 IFI27 AKR1B15 MT1E AARS1 NQO2 PI16 MT1X EDN1 CALML6 MYLK2 ITIH5 OAS3 MYC DBP PLSCR1 ABRA PLEKHA4 CES4A BMAL1 SPP1 STC2 C10orf62 URB2 MTHFD2 MRLN ANGPTL1 TSPYL2 CHAC1 NPAS2 GDF15 KCNAB2 NIPSNAP3B PSMB8 ZC3HAV1 AQP3 PPP2CB LDAF1 RETSAT TSKU ITGB6 SH2D1B CA3 FABP7 TMEM150A TPST2 LIAT1 CMBL SERPINE1 NPTX2 SAMD9 TGIF1 HOGA1 USP6 IFI6 GADL1 GPT2 FKBP5 SESN2 TRIM21 OAS1 APOL6 IFI44L NQO1 METTL1 LUM TOGARAM2 JRK IRF7 VCL LCN6 SLC38A1 DAGLA PARP10 TAP1 EPB41L4B NOP2 TCN2 DPT IFIT2 SLPI STAT1 IRS2 HSPA1B CHGB APOD SLC25A28 USP18 SERPINA5 DUSP1 LSMEM1 FOXO1 SOD2 IFIT3 RHOB DIO2 IP6K3 AEN CD163 DDX60L KLHL33 DUSP23 CD68 RTP4 ZBP1 MGST1 SDF2L1 MX1 NNMT SLC25A1 EDNRB PLEKHF1 HERC6 IFIH1 ZNFX1 IFIT1 FILIP1L ZFP36 SBK3 PDZRN3 ITGA10 C1orf198 IRF9 MT2A CMPK2 DHCR24 MANF C1QC ANKRD2 IFITM1 QSOX1 SIMC1 AGMAT DDIT3 DTX3L DENND3 NFIL3 PLAAT4 LCN10 USP31 IGSF11 FICD SPX CPM CSF3 EXTL1 B2M C1QB SAMHD1 DDIT4 GALNT15 PFKP GADD45G AMOTL1 SLC16A9 CDC37L1 IGFBP5 CIMIP2B TGM2 ATOH8 PDK4 TRIM7 TFB2M PLA2G2A COL15A1 ATP2B2 GMPPA RHOBTB1 KCNE4 NOP16 SERPINF2 ELN BATF2 CGREF1 ETV5 FCGR3A SEC22B ADAMTS17 RASL11A CYP4B1 OASL SLC11A1 CERS6 IER5 TRPV3 EPSTI1 XAF1 PARP9 DHX58 FAM222B IFIT5 MTFP1 PLA1A SMOC2 TDRD7 TRIB3 KDM4B SLC2A1 PDE11A LGALS3BP ANKRD34A AOX1 MYOZ3 ADAMTSL2 HES4 CHI3L1 ATP1A1 HSPA1A AGTRAP RIGI NUPR1 CEBPD ATAD2 JMJD6 DNAJB9 HERC5 ELL2 VSIG4 HSPH1 IFITM3 PRR33 ACACB MKNK2 THADA CHST3 ISG15 MX2 KLF4 ARRDC2 IFI35 SLC25A33 RNF150 CAPN8 CXCL10 SLC25A34 XBP1 GGT7 EIF4EBP1 PCK2 PHC2 APLNR SLC22A5 SLC25A18 GLRX SLC16A3 CFB HIRA BTG2 RSAD2 C1QA

Column: mmc6.xlsx-DEGs_rMN_niche_MDA5-Table_S5_Analysis_of_DEGs_and_GO_terms_among_subtypes_and_serotypes_for_each_niche
Genes (647): TRPV3 MMP14 RASD1 HSD17B8 TRIM62 PRPH2 CHRND EFR3B PLEKHG2 ATP10A VASN KIAA1143 SLPI FASN DAZAP1 TAL2 CATSPERG SPX FBP2 ACSL1 ARMC5 MMP2 CCDC102A PIP4P2 GALNT4 MYBL2 ITM2A ARSD KIFC1 PCOLCE TIMP3 PLTP BCL2L1 TMEM238 GPX8 SEC61B JAK2 F3 KLHDC3 SLC16A9 MYL3 SERPINF2 TMED7 ANGPTL4 LDOC1 DPYSL5 TET3 PLXNB1 COL5A1 VMO1 ADAMTS7 SAA4 ELN FBXL8 TINAGL1 COL8A1 IFITM3 C1orf198 CELSR1 ADAMTS12 GADL1 GADD45G EVC FCGR3A SYDE1 NGFR HSD3B7 NAGS HK2 SPATA2L FBL TOGARAM2 TNC EIF3L TMEM161A GPSM1 LOXL3 MFHAS1 SERPINA3 FOSB THBS2 FSCN1 PDIA5 THBS1 LIAT1 C8orf82 SIGLEC1 RNF24 H6PD CSRP3 CLMN ROR2 TPM4 HMOX1 SLC1A5 SCN5A USF3 MAPK15 TREM1 CPM ACTA1 SAMHD1 ACTN1 RGCC GALNS SEC14L2 SAP30 COL4A1 PPARG SRPX WFIKKN1 CYP26B1 UFSP1 KLHL41 PTK2B VAT1L PAG1 MLLT11 TPRG1 LRRC1 TMEM44 OAF CACNA1H CALHM5 PTAFR SLC39A10 VPS13C IER5 C2 LHFPL2 CTSK ATP1A1 CFAP61 MYOF PHETA2 C7 RCN3 ABLIM2 CA3 REV1 APLN GALNT15 C1QB ITPRID2 TLR2 ITGB6 TCF7L1 GGT7 NRSN2 INHBB SMCO1 FOXM1 NR4A1 MS4A4A ATP6AP2 COXFA4L2 CHEK2 PXDN THOC6 SPON2 CDH11 CTSD APOE COL13A1 EIF4H KCNE3 IGFBP3 ZFP36 NID1 C1S CHI3L1 PPP1R13L IDE NKD2 NPTX2 LRRN3 COL1A2 MGST1 PHF3 GPRIN3 AFAP1 ARSG SLC11A1 SOD1 JUNB LRRC39 GLT8D1 XIRP2 SHROOM4 ERFE RRAD ACTG2 TTYH3 NME9 ITGA7 HSPA1A AGRN ARRDC2 TAMALIN TNNT2 P4HA2 TRPS1 CDYL2 CNOT12 MT2A UBA1 ERRFI1 GPR173 MICAL2 ATP5MC1 SERPINE1 SLC16A6 JPT2 P3H3 MAP3K6 F2R ARHGAP42 CA12 ARF3 SMIM3 IP6K3 RSL1D1 SPAG4 VGLL3 CCN2 ACAT1 LRP4 IFNAR1 SLC67A1 LENG9 KALRN JADE1 C1RL IFI27 GLT1D1 SERPINA5 NCOA5 MXRA5 C1R MT1E SLC16A3 DACT3 COL6A3 SLC25A1 CAPN6 CHST3 AOX1 KLHL8 GPC6 SLC37A2 LYPD1 GDA RGMA PRRC2A TMEM198 MUC20 HEYL GCNT2 MMP19 ZNF469 ISG15 EFNA5 PTPRG SERINC2 NBL1 COL5A2 DEPP1 FN1 SERPINH1 GALNT18 OTOF HDHD5 IL4R PLOD2 R3HDM2 ANKRD34A PTGIR LINGO4 FBLIM1 GREM1 IFITM1 TIMP1 DAB2 TMIGD3 TRNP1 MUC1 DHRS7C VSTM2L PYGM CTHRC1 APCDD1L NT5DC2 GFPT2 CDC42EP1 MYL12A FJX1 GOLGA7B TPST2 LAMA5 NTN4 PRG4 MZB1 TMEM59L DDIT4 CCDC17 RARRES2 NR4A2 FKBP10 ADAMTS14 PIEZO1 EPHB3 PTHLH AGPAT4 ROM1 PTGER3 MYZAP CPXM1 ERP29 AXL TGFBI KCNE4 NPR3 ZNF385A MYADM EVA1B PCCB FGF6 NBPF1 IER2 IPO5 BAIAP2 ATRX PLP2 SPAG7 S1PR2 IFI6 ETV5 SNX33 DLK1 AJUBA MYL6B SPON1 AGMAT TP53I11 CCDC80 STUM LAMB1 SMPD2 SPACA6 ASPH TGM2 PSRC1 TIMP2 TBC1D1 PHLDA2 PPIB RAB17 RYR3 GBX1 FZD1 PCDH17 CCDC39 ATXN2 MB TIMM50 COL4A2 PTGIS ENPP5 LOXL2 CALD1 KCNG2 SLC30A6 IDH2 CTRL CGREF1 TRIM69 SDC4 LGI4 FAM89A NNMT PAGE4 IAH1 COL1A1 GDF6 PDE4B SAP30BP CRYBG1 OSR2 TERF2 ADAMTS2 SOCS3 SH3PXD2B EDIL3 ACP5 CNN1 PCSK6 MT-ND3 TIPE1 IQSEC2 PTK7 H1-5 ST7 EDN1 CHAC1 NOG KLHDC2 CHST2 EHD3 GDNF ITPR2 H2BC9 TMEM147 ARHGAP6 GLRX RENBP FBN1 PGAM1 LY6E JMJD1C STING1 TMEM14C QSOX1 DUSP2 PRICKLE2 BASP1 UQCRQ PRKAR1A CLEC11A EGR1 UTP3 COL11A1 GPR176 PTGER2 DERL3 IGFBP2 RNF227 EEIG1 THY1 ANPEP ADAMTS17 MAFF CLMP PIM3 RHOB TCN2 GADD45B PAQR6 CHTF8 EMP1 ALDH1L2 C1QA FOS NR4A3 GPC2 RASSF2 CEBPB FMNL3 ADM HRC ELK1 PTX3 CD68 ITGA10 HBA2 SEPTIN2 RRBP1 CSF3 MAN2B2 COL12A1 ADAMTS6 WNT5B TBC1D2 IVD HOPX VSIG4 HBB FAM124B CD164 FSTL1 WHRN FADS3 JCHAIN MYH7 RNF145 COL6A1 PSMB8 JMY ADRA2A CYP1B1 EGLN1 ZDHHC6 GDPD3 MRGPRF NEMP2 STEAP2 ARHGAP39 ACTA2 IDO1 COL18A1 CRISPLD2 PRR33 CHRD JAK1 BMP1 FEZ2 FABP7 COPS8 FAM222B KCNAB2 FAM13A LAPTM5 ARMC9 MST1 COL3A1 GBGT1 COMP CSDE1 MYO1D TOR4A PDE6D DAAM2 CNN2 IVNS1ABP SLC25A22 IL31RA LBH CDC42EP5 MUSK DIRAS1 CISH PIK3R1 RTL8A GEM LOX NCF4 NEDD9 MNMIP1 C10orf62 SLC38A1 LTBP2 TMEM109 TACC3 ITGA11 C1QC S1PR3 PIK3R5 MFSD12 BRSK1 DZIP1L SNAI2 ZC3HAV1L ALPL CCDC102B RBP1 CREB3L1 MFAP2 FH SFRP2 TM9SF2 DUSP23 MTFP1 TAGLN CES4A HIBADH MSR1 CHGB CAPN5 CHPF PXDC1 RGL3 EIF4EBP1 CD163 MAPK13 FST LDLRAD3 DHCR24 CAPG AQP3 COL5A3 EDNRB MDFI KCNK3 CSRP1 CEBPD PDLIM4 GAS7 SLC2A1 CRIP1 SOCS5 CHRDL2 KLC1 ABL2 OSMR RFX2 LDAF1 PKP1 ECHDC3 RHOU SRPX2 TMEM74B GLIS2 RNASE1 ADAMTS4 COL6A2 CTXN1 MT1X NECTIN1 GAS2L1 MTCL3 LRRC4 MAP1B KPNA3 STC2 FOSL2 OSBPL1A ITGAV TOP2A MMP11 CD248 SUSD2 TMEM45A CPLX1 TSPYL2 CCND2 SPCS3 SOX12 PCSK5 FMN1 NTNG2 CDR2L ECRG4 CRLF1 KAT6A OLFM2 PKIG MMRN1 RSPO3 IBTK PDGFA NUCLEOLIN SPP1 PTMS USP16 KDELR3 PTH1R PROM2 DKK2

Column: mmc6.xlsx-DEGs_FAP_niche_MDA5-Table_S5_Analysis_of_DEGs_and_GO_terms_among_subtypes_and_serotypes_for_each_niche
Genes (74): C3 MT-ND4 FN1 NEB COX6A2 SLC16A3 COL1A1 SERPINE1 ELN COL3A1 SPARC AAMDC COX7A1 CAPN2 SH3BGRL3 CASQ1 ABI3BP XIRP2 MYOZ1 SYPL2 TRDN TIMP1 ZFP36 KLHL41 MT-ND4L LMNA PYGM MT-CYB MT-CO3 ACADVL CMBL SVIL MYOM2 COL6A3 MT2A SCP2 COL4A1 GAMT MYL3 LDB3 SLC25A4 MYBPC1 TPPP3 MT-ATP6 HSPB6 PFN1 ADSS1 MYADM PRG4 IFI6 MB CDKN1A COL6A2 HMOX1 ABCA8 BLVRB LY6E APOD IFI27 CKM ANGPTL4 CA3 PRSS23 TTN MT-ND1 TMEM52 COL6A1 COL4A2 MGAT1 CMYA5 ANXA2 ACTA1 COL5A1 CCN1

Column: mmc6.xlsx-GO_DOWN_Type1_MN_niche_MDA5-Unnamed_7
Genes (22): PDE11A USP6 MYLK2 IGFBP5 TRPV3 SPX EXTL1 RNF150 LUM TRIM7 PER3 PDZRN3 GPT2 ADAMTSL2 KY ITGB6 SMOC2 CARNS1 APLNR NREP MAMSTR RHOBTB1

Column: mmc6.xlsx-GO_DOWN_EC_niche_MDA5-Unnamed_7
Genes (9): KBTBD13 MYH7 ACTA1 LMO1 PLIN1 NDNF XIRP2 HBB MB

Column: mmc6.xlsx-GO_DOWN_FAP_niche_MDA5-Unnamed_7
Genes (22): NEB ABCA8 CASQ1 PYGM C3 SYPL2 ACADVL XIRP2 MYL3 APOD COX6A2 COX7A1 LDB3 MB MYOZ1 HSPB6 SVIL KLHL41 ACTA1 TRDN GAMT SLC25A4

Column: mmc6.xlsx-DEGs_Stressed_MN_niche_OM-Table_S5_Analysis_of_DEGs_and_GO_terms_among_subtypes_and_serotypes_for_each_niche
Genes (213): SRGN SRSF4 TRIM21 TIMM22 TM7SF3 SMAD9 SPAG7 TMEM141 PTMS HSPA1B IFIT1 TRIM22 SERPINE1 GBP1 ISG20 ARG2 GADD45G PDK4 KLC1 C1QC PLEKHF1 ITGA7 IGF1R ACTR2 AGTRAP IBA57 CEBPG UPF2 UQCRFS1 TNFSF10 TINAGL1 SAP30BP HSD17B11 PARP14 MKRN2OS KHDRBS1 CMSS1 ETF1 STAT2 MYC MTHFD2 PSMB4 TMEM161A IFRD1 ATG12 KPNB1 HSPA5 ATP5F1A B2M EPSTI1 PSMB8 PLSCR1 TRIM63 TMCC1 IGFN1 EIF3M NT5C3A TRIM5 IFI35 EIF2AK2 XAF1 PLEKHA4 KLF12 APOL2 UBE3B PARP10 TMEM59 MYH11 DDIT3 PRDX3 RNF213 SNX17 IFI6 PSMB9 PRPF8 STING1 ACSL1 CA3 GSTO1 EIF4G1 LAMTOR5 RYR3 LSM14A TIMM44 ADGRF5 PABPC4 UBE2L6 TLN2 PNPLA8 ACTA2 ARVCF TIMM8B XPOT SLC3A2 SP110 DHX58 SLC9D1 GTPBP2 CLEC14A IRF9 DDIT4 TMEM167B SRP54 TMEM167A PLEC SOD1 SPTAN1 RSAD2 IDH2 ZC3HAV1 KALRN POMP TAP1 APOL6 TMEM127 PLA2G4B TOGARAM2 ARHGAP23 HTRA3 PSME2 PRRC2A ADAM23 IFRD2 DNAJB9 FAM240C FGD4 MX1 HMOX1 TMEM11 OAS2 HNRNPLL HES4 USP18 PSME3IP1 MANF KIZ ADAR ABRAXAS2 SAMD4A SESN2 HSPG2 CDKN1A OAS3 XBP1 IFITM3 IAH1 HERC6 HSP90B1 MAOA DTX3L ARL5A SSH1 FBL ISG15 SLC38A1 YARS1 RIGI UBA7 FHOD3 SAP30L EIF4H OAS1 TDRD7 STAT1 CD68 PDE11A ARHGAP18 ISOC1 HMGN4 NT5DC1 SLC25A28 COPE TMEM70 HNRNPU PARP9 TIMM17A TIMP3 RAF1 HYAL4 CMPK2 JTB KCNAB2 STAG2 IRF7 IL18 CD163 MT1E TJP1 TMEM120A CCL14 EIF3I ZNFX1 SRPRB ASH2L JAK1 NOS1 TM6SF1 PLEKHB1 ING4 AEN TIMP2 INTS8 EIF3L PHB2 PARP12 C1QB ACTN3 TRIM25 ITSN2 STEAP4 SP100 THNSL2 KDM4B

Column: mmc6.xlsx-DEGs_Type1_MN_niche_OM-Table_S5_Analysis_of_DEGs_and_GO_terms_among_subtypes_and_serotypes_for_each_niche
Genes (390): TLN2 KIRREL1 SPTAN1 TMEM115 ATP2A1 IFT80 PNPLA8 SOD1 IGFBP3 FH SRP54 G0S2 BBIP1 ARL5A TMEM11 TMEM14C MASP1 PRPF8 VPS13C UPF2 NEXN CALML6 IFI44 ATP2B2 KLHDC3 TMEM120A HPGD FAM241A STAT2 FHOD3 NHSL1 IFT25 TKFC CIROZ C14orf180 ADGRF5 EIF3L UBA1 OAS3 AIDA ATP5PD MX2 SAMD13 KLHL2 GSTO1 ANKRD1 TIMM8B TMEM14A ACSL1 HNRNPLL PSMB4 LAMTOR5 STIMATE TM7SF3 SEC61G OAS1 ST3GAL5 RNF115 HSPG2 HVCN1 USP18 TJP1 IFT81 THOC6 KIZ ATP5F1A SNRPB2 PABPC4 HRC FGD5 TIMM17A EIF3I TMCC1 TPM1 UTP3 ITGAV FKBP15 SSPN ARL6IP1 CCL2 ICA1 SHC1 SRPRB KPNB1 TMEM258 KRT31 IRAK1 COPE PLA2G2A POLK MYH7 MYH1 USP6 SLPI PHF6 JAG1 MYBPC2 ST6GALNAC3 SRPK2 ISG15 RSL1D1 TMEM141 PHB2 ING4 IBA57 IFRD1 HSPB7 FCHO2 KCNJ8 SPAG7 ITPR1 ICMT TIMM22 STING1 ADGRL4 CLEC14A IFI16 THBS4 HMGCL KLHDC9 RASA1 TLNRD1 NUCLEOLIN FBL ISG20L2 CFAP263 IDH2 ADH1C ISG20 COL4A3 ANKRD2 TMED7 DLK1 SLC24A3 ITSN2 ANO2 KLF12 ITGA6 C2CD5 HTRA3 AHR PECAM1 RFK IFITM10 VPS72 GADD45G SRGN SMAD9 FAM240C MBOAT2 KCNB1 MYLK2 WASHC3 ITPRID2 IVD GJC1 PIGN R3HCC1L JAK2 ITGA7 FBXO27 DDX60L ICAM1 NRARP KLF16 SAMD9L FEZ2 TMEM167A SPCS3 ATP6V0B AGMAT TMEM167B NINJ2 STEAP4 KHDRBS1 AKR1C2 MAFB HYOU1 MCAM ADAM23 RRAD CCDC50 VEGFC NRP2 HSD17B11 ATOX1 INSIG2 LPCAT2 TIMM44 TRIM7 MYL12A CISH ASH2L FHOD1 NT5DC1 GBP1 MX1 RSAD2 ACTA2 PRDX3 HERC6 ITM2A LACTB FKBP5 KATNAL1 RBP7 KLHDC2 PHACTR2 JAK1 NPPA SOCS5 C1orf54 ISOC1 ARVCF MKRN2OS SLC9D1 BCO2 ABRAXAS2 TMEM127 MYL11 PHF3 TSHZ2 SLITRK4 IFITM1 EIF4G1 FABP4 PDK1 PRRC2A STK33 TCEAL7 IFNAR1 CIMIP2B PLEKHF1 SDE2 NR4A1 TATDN1 SAMD4A IFT52 UPK3A ADGRG1 UBA2 HHEX GOLM1 IQCK IFT46 PRUNE2 GLRX CNN1 POMP TMEM59 DHCR24 STAG2 ST7L IFIT2 IL31RA PARP12 PSME4 CCDC39 TNNC2 IMPACT ARHGAP23 IL15RA DDX60 INTS8 LSM14A CMPK2 PIK3R1 MT-ND3 BCAS2 LOX HNRNPU TM9SF2 INO80 SSH1 PTMS VAMP4 SNX17 SRD5A3 ANXA1 JMJD1C IL18 RAB1A IFI30 TIMP2 ATRX PLEKHA2 TNNT3 PPP1R21 RAF1 IAH1 POT1 NPR1 FGD4 IFT122 IRAK4 VWF NMRK1 DNM3 ASPH PDE7B SEPTIN2 AMPD3 FMO3 IPO5 TMEM135 HEATR5B EIF4H ITPR3 PARP14 IMMT ATAD2 OSBPL10 TIMMDC1 HMGN4 MYH2 PSME3IP1 ADA2 TAL2 JPT2 ATP5MC1 IL10RB SRSF4 ADGRL2 PPHLN1 CSDE1 TYRP1 ITGB4 ATP6V1H PLEC IFRD2 GNMT NLGN2 UQCRFS1 TMEFF1 TUBA1C TM6SF1 HMGCS2 ACAP1 IFI6 KALRN SAP30L NKG7 MYF5 COX7A2 XIRP2 PLD3 TMEM161A ARHGAP18 ADAMTSL4 PIAS3 LAD1 CFB PARP9 NAP1L2 NPR3 EIF3M ETF1 IVNS1ABP MOB1A RIGI IGFN1 KPNA3 C1orf56 ACTN3 TNNI2 USP16 LBP KLC1 STAT5A JTB TIMP3 PARP10 KIAA1143 CRYM KYAT1 TMEM106A TIMM50 IBTK IFFO2 TMEM126A ATG12 BDNF SDHAF3 BAHCC1 IFIT1 TMEM147 RICTOR TINAGL1 SPTLC2 UBE3B

Column: mmc6.xlsx-DEGs_Type2_MN_niche_OM-Table_S5_Analysis_of_DEGs_and_GO_terms_among_subtypes_and_serotypes_for_each_niche
Genes (261): VASH1 COL18A1 CDR2L MYH1 SMAGP SHB BEX3 POSTN NIPSNAP3A SPOCK1 GMPS RNF152 UBE2Q2 MAPK11 TPM4 ENC1 SRGN KDR EHD2 ARHGEF17 CNN1 LAD1 PPP1R14A TMSB4X SPEGNB MAP7D3 COMMD8 HIGD1B ICMT MEOX2 TES CAV1 RUBCN TSHZ2 NINJ2 THNSL2 SIRT7 TNFRSF25 MYH9 SH3BGRL LOX PCDH12 VCAM1 S100A13 ADGRL2 HEXB CNN2 IGFBP2 ATP2B2 ANO1 TIMM8B GON7 HEY1 MMP15 GNAI1 LIMD2 COL4A2 C11orf52 HTRA3 MLLT11 ZKSCAN4 HIC1 TUBB2A GLRX ASPN LRRC8C TUBA1C IL10RB MIEN1 RFLNB ROBO4 H4C3 GJC1 FABP4 COXFA4L2 MYLK PRKAG2 RHOC CLIC4 POLD4 SPRY4 CPT1A IGFBP7 CACNA1H NPPA MT-ND3 WWC2 SLPI RBP7 ADGRF5 MARCKSL1 USP35 APOD SEMA6B MYL12A ODF2 ABI3 COX4I2 PXDN MYBPC2 PLIN5 ANXA3 TMEM88 EPHB4 PLEKHG3 CTHRC1 SIPA1 SOD2 LAMA5 UQCC4 RAB3D PPARG MYO1D HBA2 NFATC4 MYO1B PECAM1 TRAF1 DYNC2I2 MYBPH S100A1 PFN1 MCAM ACTN1 ADGRG1 ARHGEF15 NECTIN2 TMSB10 RCAN2 BCL6B GJA4 TMEM192 DACH1 LHX6 GNG10 HMOX1 ADAM15 IGFBP3 CRYM CSRP1 STING1 TBX2 ZNF562 F11R GNG11 ADAM23 PRUNE2 ANKRD2 KCNJ8 CX3CL1 IGFN1 IER5L ARHGDIB NPR3 EPHA2 SH3BP4 FXYD5 CAV2 ITGA6 FLNA CALML6 ME2 ADAM10 LOXL2 TXNDC17 ABLIM3 PDGFRB ID3 RASGRF2 DIPK2B ACTN3 GSTO1 COL4A1 SELENOM FADS3 ACOT13 ICAM2 MCTP1 IMMP1L APEX2 PDGFB MYH11 STEAP4 NES EGFL7 FAM43A BRI3 CALD1 MYH10 IL18 SPAG16 ASL PACRG B2M ACTA2 CLIC1 TIPE1 MEOX1 EDNRB ADGRL4 PDZD11 CPNE2 BCO2 SLFN5 GABPA CCND1 ANXA1 NEURL1B THBS4 DDN RAB6B NPR1 VGLL4 VWF SLC30A1 UNC13D TP53I11 LAMA4 EIF4EBP1 SPIRE1 FAM241A TAGLN NEXN VWA1 FAM240C SPATA7 MSH3 NQO1 PLXND1 CLDN5 SMAD9 N4BP3 SOX18 CDH5 VASP GOLM1 GCAT OSTM1 AGMAT TMEM256 IDI2 HBB BACE2 TRIM16 BMP6 SPECC1 RGS5 AGAP2 SHANK3 EML2 DHCR24 CYB561D2 KLHL34 RAPGEF5 GPX3 MYL9 LBP CALHM5 TKFC S100A6 CD93

Column: mmc6.xlsx-DEGs_rMN_niche_OM-Table_S5_Analysis_of_DEGs_and_GO_terms_among_subtypes_and_serotypes_for_each_niche
Genes (1098): VRK1 ISOC1 R3HCC1L VPS8 GPATCH2 ACTA1 GATAD1 COL1A2 NCALD OAS3 KLF4 FZD5 FABP4 NFKBIE CCDC57 L1CAM SYNPO ADAMTS17 ARL5A GLT8D1 ST3GAL2 COL8A1 TMEM35B ITGA10 POGLUT1 TEP1 RUFY2 SRPK2 HNRNPLL RTL8A GPT COBLL1 C1orf56 ATP5MC2 RAB11FIP1 PTGS1 SRSF7 SERPINE1 AK1 SHANK3 ETF1 FAM13A ITSN2 ZNF219 PIGT KAT6A SNAI2 SLC39A10 C1QB HSD3B7 RND3 STAM CPAP DDOST IFT81 RMP64 TIMM22 TMEM59 ZNF287 PYGM RTP4 NUCLEOLIN SPAG7 TPD52 ZFYVE19 ATOX1 CCDC102A TYSND1 CERCAM TPM4 BCL2L12 PARP10 SLC39A1 FOSB CCDC34 FN1 IGFBP2 HABP4 KRT80 THRA RAVER1 SRP54 HTT TMEM141 KLHDC2 ABCA7 NLGN2 PSME4 RNF11 AP3M2 SPON1 PADI2 FADS3 SNX33 MIMS2 ACTA2 ADAMTS2 GALNT2 TMEM14C LOXL2 TLN2 C5AR1 SLTM RFK SMIM3 IFI35 FBXW7 ATP5MC1 GDAP1 ICA1 TNFAIP1 FHOD3 ATP5PD FEZ2 SNX4 IRAK4 IGFN1 COL3A1 IAH1 CLN6 BLTP2 KDM3B KCNS3 ST6GAL1 RASSF2 ROBO3 EIF2AK2 PSME3IP1 SLC38A3 TMEM126A SEMA3C SPSB2 LMBR1L OSBPL6 GPC1 UBA7 TNFRSF12A KYAT1 STEAP4 COL1A1 THBS2 GSDMB ST8SIA4 NT5E MRRF ARID5A SRPK3 USP2 HTRA3 HIRIP3 POLK URGCP RDH13 IFT122 IFT25 MTFP1 PARP14 SOCS7 NBR1 SNRPB2 TMA7 IVNS1ABP CDKN1C RNF213 AQP3 TTN LARP1 TIMP2 TMCC1 MST1 ITPR2 TMEM115 POLR1E GOLGB1 GNA13 PGAM1 FOCAD PPP6R2 STK11 SDC4 PDPN ZNF628 ATRX EMP1 SFT2D1 PSMB3 RAB1A HSPA1A PDE4B ISG20L2 XPR1 TMEM109 THADA TP53 FGFR1 INSIG2 TOGARAM2 RNF145 IFIT1 PPIB S100A1 GFPT2 ITPRID2 IGIP ARL4D IVD HMBS NIPBL SAMD9L CHRND DNALI1 IFRD1 JAK1 PANK3 PTMS SPTAN1 UBA2 PRDX3 BET1 HECTD3 ATP7A OAS1 CNPY3 SPCS3 COPE PDSS2 JRKL AHR RSRC2 XIRP2 ATP6AP2 CDC42EP1 TIMM8B ANXA3 ADGRF5 C2CD5 SHISA5 RSBN1L TMEM108 LRP4 TRIM56 GGT7 NFATC2 LY6E KPNA2 TPPP3 ELF4 MUC1 GTPBP8 CCN2 ADGRL2 TSNAX TMEM258 MRC2 LRP11 FAM222A EEIG1 CHST7 ZFP36 EDF1 HEXD MICAL2 FGD4 POMP PKN2 PNPLA8 USP40 POLR1F CFAP263 RAB3GAP1 TAPBP PRPF38B IL10RB HERC5 IGF1R MT-ND3 USP37 TCEAL7 MAFF IFI16 CCDC50 PLA2G4B GEMIN6 FAM240C C1QC KPNA3 MAFA PARP9 LRRC38 PIK3R1 SLITRK4 PDIA5 INTS9 KLC1 CD163 POLR2H SPPL2B GALNT11 GDF15 PKNOX2 IFIT3 PLA2G6 PXDN IL33 AUH TMEM120A SSPN TIMM50 ITGB4 MAP3K14 UTP3 BAHCC1 IMMT TERF2 VPS52 CREB3L1 ITGA11 FHOD1 SRRD ADH1C TMEM167B EIF4H SRPRA NFATC2IP PLEKHA4 ISOC2 THY1 EIF3I ACSL1 WASHC3 GADD45B TMEM161A PSME3 TSPAN2 CYP1B1 RNASE1 ITGAL CLMP USP16 SPARC GASK1B ST8SIA5 TFDP2 PLCG1 FGGY MXRA5 NOP14 IFT46 KPNB1 SLC40A1 TMEM238 KDM4A CRYM UBE3B AMPD2 SHC1 ARHGAP23 RBP1 RCOR3 FSTL1 RCN3 HNRNPH3 RASD2 KCNB1 HERC6 SATB2 HSPB8 ADRB2 RAF1 IRAK1 PPP1R14C MAP7D1 KCTD12 STIMATE MACROH2A1 SMTNL2 TYRP1 KLHL8 ENC1 TJP1 BCAS2 MX2 TIMM17A GIT2 TLR4 IL32 PLD3 TMEM131L CCND1 ABCA10 HSPG2 HMGN4 CDK6 FLAD1 IK TAGLN UCK1 TXNIP CETN2 TOMM7 ALDH1L2 UPF2 HPGD OAF KLHL2 SAP30BP LRRC25 IBTK HMGCL RBP7 ATP6V0B INTS8 ADH5 BCL2L11 MEX3D HMGXB4 KAT8 CHST3 TMCO1 SCARB2 CYP26B1 EIF3M FABP3 ALKBH7 ASTN2 PEX2 STAMBP SLC22A23 HRC CD68 CSNK2B GAS7 SRGN MFNG CRTC1 NOD1 SIRAL1 LPCAT1 TENT5C INSIG1 HTATSF1 UBA1 COX7A2 PSAP INPP4A CSDE1 SELENOI GBF1 CFB LRRC75B ITGA7 PRMT2 PDE7B RARRES2 HSPH1 GAB2 USP18 TMEM135 VTA1 CBX4 KANSL2 LDAF1 DDX60L HSD17B8 LZTS2 ANGPT1 ANK3 KMT5C HELZ RSL1D1 COL5A2 VPS13C TNFSF13B GALNT17 KLHDC9 COX6B1 RSPO3 UCHL5 CMPK2 THOC6 GORASP1 GDAP2 ATP11A LINGO4 GBP1 COX6C EIF4EBP1 KIAA1143 VAMP4 SLC2A1 ZMAT2 APOE DLK1 THEM6 PPP1R21 ACAT1 NOA1 SLC25A6 ITGAV PIK3C3 NCF4 CHST1 ITGA6 PIAS3 HEATR5B ABRACL VPS41 STAG2 ATP1B4 COL5A1 COL22A1 THBS4 ADAM23 NAV3 SDHAF3 COL12A1 TM6SF1 MYL12A STK17B DENND2B COL4A3 CCDC80 TYROBP TMEM167A ASH2L ISG15 GSTO1 PIBF1 NIF3L1 IFI6 KLHL29 TM7SF3 GCA INO80C STAT5A GCLC UTP20 EPSTI1 SYDE1 KLF9 NNMT CLEC10A DMTN SERPINA3 KIZ CES3 TXNDC12 EFEMP1 TMEM59L IRX3 ACADM TPST2 BCL2L1 KPNA5 ARHGAP18 SCN3B ARL6IP1 PSMB8 FHL3 CHSY1 DUSP8 U2SURP MAN2B2 STING1 AQP7 ADAMTSL1 NT5DC2 DNAJB1 PHB2 FST KLHL25 POT1 NR2C2 RRAD IFITM1 IL18BP PRPF8 LSM14A ADA2 MX1 LHFPL2 SOCS5 OAS2 SRPRB LAMTOR5 TMED7 KIF3A VPS13B ELN P2RX6 MT-ND6 UNC93B1 TMX1 VPS35L ST7L MYC CILP EIF4G1 ABLIM2 UQCRFS1 MMP19 DHCR24 IDE TMEM150A CCDC51 NCOA3 INTS4 ACIN1 SPPL2A KLHDC10 CDH11 CCL2 NKG7 HNRNPC LAMB1 STAT3 KLF6 TLNRD1 FBXO34 IRS1 CA3 SRFBP1 NMT2 P4HA2 GALNS PHC1 SPON2 SAP30L HNRNPU ITFG2 BBIP1 ITPR1 KLF16 GOLGA3 REV1 HOOK3 MRLN TMC8 ATP9B KDM4B MEIS3 ZBTB21 UCP3 IDH2 HNRNPH2 IDH1 STK16 FBL ARVCF HOXA10 SBF1 PRDX4 PRDX6 ATAD3B IFT80 IFFO2 BARD1 INO80E FCHO2 SRSF4 GRAMD1B ATP5F1A MTHFD2 ZNF385A CD248 RNF115 C11orf96 HSD17B4 CLCN1 TMEM11 S100A9 TRPS1 FCGR3A CNOT12 TMEM158 FOXO4 KALRN NSMCE4A GPX8 HPS5 KLHDC3 TMEM138 TNC TMT1B SYTL3 PPRC1 SLC9D1 TIMM44 MYADM EIF3L TIMP1 ACOT7 KANSL1 SERTAD1 EEF2 HTRA2 FKBP5 FXR2 FSCN1 ST8SIA2 HDHD5 DCPH1 HOXC8 SEC61G FOSL2 ITCH JADE1 GUSB RASD1 IDH3B PHF1 PRG4 NR4A1 SRRM2 CD164 IMPACT TUT4 QDPR KCNA7 PRPF4 EIF4E2 GLIS2 TMEM106A CIMAP1B RPUSD2 PRUNE2 TMEM106B HSD17B11 ARL2BP OSGIN1 PFKFB3 SERPINH1 GRK3 STAC ERG COL27A1 TP53RK ZBP1 STXBP3 VPS72 DHX58 CD82 HECTD4 GALNT18 FBXO27 TENM1 STAU2 TP53I13 PDK4 SPACA6 ARHGAP6 COL6A3 CNTNAP1 C12orf75 ACADVL NRP2 PHF3 STAM2 FLCN ATOH8 FKBP15 NOG TOLLIP IPO5 SSX2IP SDE2 SIAH2 PABPC4 RNF157 TAF1C SCAI TCN2 MYADML2 SIGLEC1 GEMIN4 HELZ2 IFI44 VDR SEPTIN8 PRRC2A SSBP2 ARHGAP24 PLEKHM2 SNX2 GMPR CTHRC1 JAK2 UQCRQ FER SEPTIN2 RASA1 TRO B4GAT1 SMAD9 VPS54 BAG1 ARRDC4 PAIP2B GTF2IRD1 RSAD2 TMEM127 SNPH TMEM106C RNF4 AHCY ARF6 TRIB3 GNPTG VSTM2L PPP2R5B NCBP2AS2 TLE1 NOP58 AGRN MT-ATP6 ASPH ST7 FNBP1L PNPLA7 ITSN1 IFITM10 ABRAXAS2 AIDA HOMEZ IMMP2L CILK1 CIC TMEM14A STK33 HSCB CSTB CHAF1B DAZAP1 PIGN IL11RA TEAD3 IFNAR1 IDI1 NRG2 KHDRBS1 TINAGL1 TIMM23 FBLIM1 TMEM164 SNRK PAK1 UCKL1 GNMT LETMD1 PTGIR OSGIN2 USF3 SLF1 GRAMD4 CISH CEBPB KIRREL1 EXOSC6 KHDRBS3 RABEP2 GALNT16 TMEM128 MYH7 IFT88 IBA57 CLEC11A PLSCR1 DDX60 EPHB3 H1-0 UTP25 PLEKHA2 PLCB4 NIBAN1 PLEKHF1 LOXL3 SPTLC2 ING4 SRD5A3 TTYH3 TECR AKR1C2 PDK1 LIN52 RHOU PLEC PCCB STIM1 MEX3C FOXO1 AMFR PLA1A BAD NEXN FGD5 ST3GAL5 JARID2 KRIT1 SLC15A3 GLIPR2 CACFD1 POLG TP53I11 ARL6IP4 GTF3C5 TIMP3 HHEX IL18 JPT2 TKFC C1QA S1PR3 TXNDC16 OTOF CSRP3 KAT14 PLOD2 CCN1 SEPTIN7 NDUFA13 IL15RA GATD1 TRIM21 FRYL EFS NFU1 JUP SMCO4 ULK4 PCDHGC3 FBXO6 PLA2G2A GOLGA7 LRFN3 BCL9L ZDHHC18 SAMD4A IFITM3 CNN1 PPHLN1 FH COL4A2 GSTCD SPATC1L MITD1 HIBADH PLEKHA3 GEM B4GALT1 RASGRP2 PCBP1 SLC22A5 JTB CSF3 HMBOX1 ZDHHC12 COL5A3 PHF6 FZD1 TNFRSF19 MPHOSPH6 INO80B CCDC39 INO80 PARP12 KLF5 RHOB IQCE TRPV1 ABRA PARG TMEM178B TK2 FUCA2 KANK1 SESN2 SOD1 HSPB7 DTX3L SETD1A DZIP3 FRMD6 AZIN2 TRIM28 KRTCAP2 ISG20 TMEM140 JAM2 ZDHHC6 SLC25A39 GBA2 CLEC14A ATP6V1H HYOU1 RASL10B SNX17 RNF122 MYOC ICAM1 ADGRL4 KDM4C TMEM179B RBKS PARP16 POLG2 MGAT1 HLF KIF9 HDGFL2 APCDD1 IGSF8 PCSK6 FMO3 FYCO1 GP1BB SOCS3 SSH1 NCOA5 NET1 NPTX2 GSN LIAT1 IFIT2 NUP210 PHAX TAP1 HOMER2 TLK1 PPWD1 TIMMDC1 ETS2 HSDL1 PTK2B ATG12 CSRNP1 PSMB6 IRAK2 NMRK1 MYL6B SLPI JRK CDC42EP5 HLCS COMT DRC8 HSPA1B HSPBP1 STAT2 TMEM147 TATDN1 C1orf54 ACHE NEU1 ING3 MPDZ KLF12 HES4 DUSP23 PSMB4 GCFC2 PHACTR2 LRRC39 MOB1A HYKK ITM2A GNG11 CEP170B CBY1 R3HDM2 OSTN HECTD1 CSRP1 ADM SFRP2 ACAP1 KMT2E FBXO7 SRPX2 MT-CO3 IFRD2 ATXN2 KLHL41 CHRD SBK3 JAG1 HSDL2 NAP1L2 RICTOR TM9SF2 RIGI JMJD1C SNX7 JMY RGMA ITGB6 ZNF451 LAD1 G0S2
